Paper: PMC6127630
Gene lists read by software from the paper's tables and supplementary files (Rummagene). Names were converted to human gene symbols, whatever the organism studied; row order is not kept.

Column: fphar-09-00956.nxml--Enzymes
Caption: were constructed. Nineteen enzymes related to the regulated metabolites were collected from HMDB (Table **3**)  Key enzymes of WLT treatmentASPGCLCLCATLPCAT3LYPLA1LYPLA2PLA2G10PLA2G12BPLA2G15PLA2G1BPLA2G2DPLA2G2EPLA2G2FPLA2G3PLA2G4APLA2G5PLA2G6PLB1PLA2G4B
Genes (19): ASPG, PLA2G10, PLA2G2E, PLA2G3, PLA2G4A, PLA2G2D, LYPLA1, PLB1, LPCAT3, PLA2G12B, LYPLA2, PLA2G1B, PLA2G2F, LCAT, PLA2G15, PLA2G4B, PLA2G6, CLC, PLA2G5
